Paper: PMC11491754
Source: Rummagene, which extracts columns of genes from supplementary tables. Genes are given as human symbols even where the study used another organism, and not in the table's order.

Column: Table1.xlsx-Sheet1-gene_name
Genes (35): ACTG1, ARPC5, ATXN7L3, CALM1, CAPZA1, CAVIN2, CLTC, DMAC2L, FLNA, HFE, HLA-B, HNRNPK, IDH2, ITGA2B, ITGB2, ITGB3, KPNB1, LCP1, LSP1, MSN, MYH9, POTEF, PPIA, PSMB1, RBMY1B, SNCG, SPA17, THBS1, TKT, TLN1, TRMT9B, TSHZ2, TUBB1, WWOX, YWHAH
